Paper: PMC6330843
Source: Rummagene, which extracts columns of genes from supplementary tables. Genes are given as human symbols even where the study used another organism, and not in the table's order.

Column: medscimonit-25-142.nxml--Unnamed_3
Caption: randomly divided into 2 groups: the traditional TMC group and the dome-shaped TMC group (**Table 1**)  All vertebral bodies were divided into 2 groups: the traditional TMC group and the dome-shaped TMC group. The information about each vertebral body was recordedSegmentMC5C6C4C7C3
Genes (5): C6, C7, C5, C3, C4A
